Source: Rummagene, which extracts columns of genes from supplementary tables. Genes are given as human symbols even where the study used another organism, and not in the table's order.

Genes (1796): AAK1 ABCA7 ABCA9 ABCB6 ABCB7 ABCB9 ABCC1 ABCC6 ABCD2 ABHD17B ACAA2 ACACA ACAT2 ACBD7 ACO2 ACTA1 ACTG1 ACTR1A ACTR8 ADAM15 ADAM9 ADAMTS5 ADAMTS8 ADCY1 ADCY2 ADCY7 ADD1 ADGRA2 ADGRG1 ADGRV1 ADM ADPRM ADRA1B ADRA2A ADRA2C ADTRP AFAP1L2 AFF1 AGFG2 AGL AGMAT AGO3 AGTPBP1 AHR AHRR AIP AK5 AKAIN1 AKAP5 AKAP8 AKR1E2 AKR7A2 AKT1S1 ALDH4A1 ALDH6A1 ALG10B ALG2 ALG3 ALG6 ALKBH2 ALKBH5 ALKBH8 AMMECR1 AMN1 ANGPTL2 ANK1 ANK3 ANKFY1 ANKRA2 ANKRD13A ANKRD16 ANKRD29 ANKRD30B ANKRD34C ANKRD37 ANKS3 ANKZF1 ANO3 AP1M1 AP1S1 AP2B1 AP3M2 AP5M1 APMAP ARF1 ARFGEF3 ARG2 ARHGAP1 ARHGAP28 ARHGAP33 ARHGDIB ARHGEF10L ARHGEF11 ARHGEF28 ARID2 ARID4B ARK2N ARL13B ARL15 ARL5A ARLN ARMC10 ARMC7 ARMCX1 ARMCX2 ARMCX4 ARNT ARNT2 ARPC3 ARPC4 ARPP19 ARRB1 ARTN ASB8 ASCL2 ASNSD1 ASPSCR1 ASS1 ASTE1 ASTN1 ASTN2 ASXL3 ATAD1 ATG7 ATL1 ATOH7 ATOSA ATP2B4 ATP5MF ATP5MJ ATP5PB ATP6V0A2 ATP6V1C1 ATP8A2 ATP9A ATP9B ATXN10 ATXN7 ATXN7L1 ATXN7L2 AVEN AZIN1 B3GALNT2 B3GALT6 B3GNT2 B4GALT5 B4GAT1 B9D1 BAALC BAAT BACH1 BAIAP2 BAIAP3 BATF3 BBOF1 BCAS4 BCDIN3D BCL10 BCO2 BEAN1 BEGAIN BEND7 BEX1 BEX2 BEX3 BFSP1 BHLHE22 BHLHE41 BIRC3 BLCAP BLOC1S2 BLTP1 BLTP3B BMP8B BORCS5 BRD2 BRSK1 BRSK2 BSN BTBD9 BTN2A2 BTN3A3 BTNL2 BUD13 BYSL C12orf76 C16orf95 C18orf21 C19orf12 C19orf25 C1QL2 C1QL3 C1R C1S C1orf162 C1orf50 C1orf52 C1orf53 C22orf39 C2CD3 C2CD4C C2orf69 C2orf80 C4orf33 C6orf47 C9orf72 CA10 CA7 CABYR CACNA1H CACNA1I CACNG3 CACUL1 CADM4 CALML3 CALML6 CAMK1G CAMK2N2 CAMKV CAND2 CAPN7 CASP3 CASP8AP2 CBR1 CBR3 CCBE1 CCDC134 CCDC136 CCDC177 CCDC181 CCDC184 CCDC28B CCDC3 CCDC6 CCDC61 CCDC66 CCDC78 CCER2 CCKBR CCL27 CCL28 CCNE1 CCNH CCNL1 CCNL2 CCNYL1 CCR10 CCSER1 CCT5 CCT6B CD274 CD52 CD53 CD81 CD83 CDADC1 CDC27 CDC42SE2 CDH8 CDH9 CDIN1 CDK13 CDK8 CDKN2D CDS1 CEACAM19 CEBPA CELF3 CELF5 CELF6 CEND1 CENPF CENPVL3 CEP135 CEP15 CEP152 CEP170B CEP295 CEP44 CEP85L CEP95 CERK CETN2 CFAP119 CFAP184 CFAP44 CFAP53 CFAP73 CFH CGN CGREF1 CHCHD6 CHD9 CHFR CHID1 CHL1 CHMP4B CHPF2 CHRDL1 CHRNA4 CHRNB1 CHST1 CHST15 CIZ1 CLCN2 CLDN10 CLEC2B CLEC4G CLK3 CLMP CLOCK CLXN CMAS CMYA5 CNPY2 CNTLN CNTRL CNTROB COA6 COA8 COG1 COG5 COIL COL16A1 COL5A3 COPS4 COPS9 CORO7 COX20 CPNE5 CRABP1 CREG2 CREM CRIM1 CRIP2 CRISPLD1 CRPPA CRTC3 CSDC2 CSGALNACT1 CSPG4 CSTF2 CTC1 CTDP1 CTNND2 CTPS2 CTXN1 CUX1 CWF19L1 CWF19L2 CXCL14 CYB561 CYB561D1 CYB5D2 CYB5R4 CYP2U1 CYP4X1 CYP4Z1 CYRIA CYTH3 DACH2 DAD1 DAXX DCAF16 DCAF4 DCBLD2 DCLK2 DCLRE1C DCTN4 DDAH1 DDB1 DDRGK1 DDX11 DDX39A DDX5 DDX54 DEFB1 DEGS2 DENND1A DENND1B DENND4C DENND5B DESI2 DGCR8 DGKB DGKD DHCR24 DHRS4 DHRS7B DHX15 DHX29 DHX57 DHX9 DIAPH2 DIP2A DIPK2B DIS3L2 DKK3 DLG2 DNAAF2 DNAH5 DNAJA1 DNAJC19 DNAJC28 DNAJC4 DNAJC5 DNASE1L2 DOC2A DOK6 DOLPP1 DOT1L DPF1 DPM3 DPY19L2 DPYSL2 DRAM1 DSCAM DSCAML1 DSCC1 DTNBP1 DTWD2 DTX3 DUSP1 DUSP11 DUSP3 DVL1 DXO DYDC2 DYNC2H1 DYNLL1 DYRK4 DZIP3 E2F3 ECHS1 ECPAS EDARADD EDEM3 EDN3 EDNRA EEIG1 EEIG2 EEPD1 EFHB EFNB2 EFNB3 EGR3 EHMT1 EID3 EIF2A EIF2S3 ELAC2 ELFN2 ELL ELMO2 ELMOD2 ELMOD3 EMB EMC7 EMC8 EMSY ENC1 ENDOU ENKD1 ENOX1 ENTPD6 EPB41 EPB41L4B EPHA10 EPOP EPS8L2 ERC2 ERFE ERI1 ERMP1 ERP44 ESCO1 ESRRB ESRRG ESYT2 ETHE1 ETNPPL ETS1 EWSR1 EXOC6 EXTL2 EYA2 EZH2 F12 FADS1 FADS2 FADS3 FAM110A FAM110C FAM120AOS FAM120C FAM135A FAM13B FAM162A FAM171B FAM193B FAM216A FAM43A FAM90A7 FANCC FAR2 FAS FASTK FASTKD1 FASTKD3 FBXL16 FBXL18 FBXL4 FBXL6 FBXO2 FBXO21 FDPS FGF13 FGF14 FIGNL2 FILIP1L FKBP1A FKBP1B FKBP7 FLRT1 FLT1 FLT3 FLYWCH2 FN3KRP FNDC10 FNDC11 FNDC5 FOSL1 FOXN3 FOXRED2 FPGT FRA10AC1 FREM3 FSTL1 FTH1 FTHL17 FTL FXYD6 FZD6 FZR1 GABBR1 GABRA5 GABRB1 GABRB3 GADD45B GALNT12 GALNTL5 GANAB GAP43 GAR1 GARIN5A GAS2 GAS6 GAST GCN1 GCNT1 GDA GDE1 GFM1 GIMAP4 GIT2 GLA GLG1 GLI4 GLOD4 GLP2R GLRA3 GLT8D2 GMFB GNAQ GNG2 GNPAT GNPTAB GOLGA6L10 GOLGA8A GON7 GORASP2 GPC4 GPHN GPLD1 GPM6B GPNMB GPR146 GPR68 GPT2 GPX7 GRIA1 GRIN3A GRK6 GRM4 GRM8 GRPEL2 GSAP GSE1 GSKIP GSS GSTM5 GSTO2 GTF3C3 GTF3C6 GTPBP4 GUCA2B GUCY1A1 GULP1 H1-0 H1-10 H1-3 H1-4 H2BC12 H4C16 HAPSTR1 HAT1 HAUS1 HBG1 HBQ1 HCN2 HDAC8 HDLBP HEATR4 HECTD1 HECTD4 HELLS HELQ HEPH HES4 HEXD HINT1 HIVEP3 HLA-DOB HLTF HM13 HMBS HMGCR HNRNPA0 HNRNPD HOMER3 HOPX HPCAL4 HPS5 HRC HRH1 HS2ST1 HS3ST1 HSBP1L1 HSD11B1L HSD11B2 HSF4 HSP90B1 HSPA13 HSPA14 HSPA9 HSPB2 HSPB9 HSPBAP1 HTR1A HTR1E HTR4 HYI HYLS1 ICA1 ICAM5 ICMT IER2 IFNAR1 IFNLR1 IFRD2 IFT22 IFT25 IGF1R IGFALS IGFBP5 IGLL1 IKBIP IKBKB IL6R IL7R INAFM2 INO80E INPP5B INSIG2 INTS8 INTS9 IP6K2 IQCB1 IQSEC3 IRAK1BP1 IREB2 IRF2BP1 IRF2BP2 ISLR2 ITFG2 ITPRID2 IZUMO1R JAKMIP1 JARID2 JDP2 JMJD6 KANSL1 KANSL2 KAT6B KAT8 KCNAB3 KCNC4 KCNG3 KCNK2 KCNMB2 KCNMB4 KCNQ2 KCNT1 KCNV1 KCNV2 KCTD21 KCTD3 KCTD4 KDF1 KDM4C KDM5C KDM7A KIAA0930 KIAA1191 KIF15 KIF21B KIF27 KIF2C KIF3C KIN KIRREL2 KIRREL3 KLC4 KLF10 KLF15 KLF2 KLF8 KLHL12 KLHL15 KLHL2 KLHL20 KLHL35 KLK10 KLK5 KLK7 KMT2E KNG1 KPNA2 KPNA5 KREMEN1 KRI1 KRIT1 KSR2 KTN1 LAG3 LAMA3 LAMA5 LAMC1 LANCL2 LARP4 LARS2 LATS1 LCA5 LCLAT1 LDHD LEAP2 LEMD3 LENG1 LEO1 LEPROTL1 LGI2 LGI4 LHX2 LIN52 LIN7A LIN7B LIN9 LINGO1 LIPA LMO1 LNX2 LOC728392 LONRF2 LPAR5 LPCAT4 LRBA LRR1 LRRC17 LRRC2 LRRC42 LRRC49 LRRC57 LRRC73 LRRTM4 LSM3 LSM4 LTO1 LTV1 LY6G5B LY6G5C LY6H LYPD8 LYPLA1 LYRM2 LYRM9 MACIR MACO1 MACROD1 MAD2L1 MAFG MAGED1 MAGEH1 MAP1LC3B MAP2K3 MAP2K6 MAP3K21 MAP3K3 MAP3K6 MAP3K9 MAP4 MAP4K2 MAP7D1 MAPK1 MAPK3 MAPRE1 MASP2 MASTL MAX MBD5 MBOAT7 MBTD1 MC1R MCM2 MCPH1 MCRIP2 MCTP1 MCU MCUB ME3 MEA1 MECR MED10 MED11 MED13 MED20 MED28 MEGF6 MEGF9 MEIKIN MESP1 MEST METAP2 METTL1 METTL15 METTL17 METTL24 METTL25B METTL3 METTL4 MGST2 MIB2 MICA MICB MICOS10 MIGA2 MIX23 MKNK2 MLLT11 MLPH MMAB MMD MMP15 MMS19 MNS1 MOGAT1 MON2 MORN4 MOSPD2 MOXD1 MPHOSPH10 MPHOSPH9 MPI MPV17L2 MPZL3 MRAS MRGBP MRGPRF MRNIP MRPL16 MRPL20 MRPL28 MRPL30 MRPL37 MRPL58 MRPS16 MRPS18C MRPS26 MRPS31 MRS2 MRTFB MSANTD1 MSRB3 MT1M MT2A MT3 MTA2 MTA3 MTBP MTCH1 MTERF3 MTERF4 MTFP1 MTG1 MTHFD1 MTNAP1 MVB12A MX1 MXD4 MYADM MYB MYBPC1 MYBPC2 MYH7 MYLK2 MYNN MYRIP MZF1 N4BP1 N4BP2 N4BP2L2 NAA16 NAAA NAALAD2 NACC1 NADK2 NANOS1 NAPA NARS1 NAT9 NBDY NBPF10 NBPF11 NBPF3 NCAM2 NCKAP1 NCOA3 NDRG3 NDUFAF7 NDUFAF8 NDUFC1 NDUFC2 NDUFS5 NEB NECAB2 NEGR1 NELFA NETO1 NETO2 NEUROD6 NEXMIF NEXN NFATC3 NFKBIA NFKBIZ NFX1 NFYB NFYC NGLY1 NHERF2 NHLRC1 NHLRC2 NIP7 NIPBL NIPSNAP1 NIPSNAP3A NISCH NIT2 NKAIN2 NKD2 NKX3-1 NKX6-3 NLRX1 NOA1 NOL9 NONO NOP16 NOP53 NOP58 NOVA2 NPDC1 NPHS1 NPIPA8 NPPA NPPC NPR2 NPTX2 NPTXR NPY1R NR1D1 NRAS NRCAM NRDC NRG4 NSMAF NT5DC3 NTNG1 NTNG2 NUB1 NUBPL NUDT10 NUDT11 NUDT14 NUDT18 NUP160 NUP188 NUP205 NUP35 NVL NWD2 NXPH3 OAF OAZ1 OAZ2 OAZ3 OCA2 ODAD3 ODF2 ODF2L OGFOD2 OGG1 ONECUT1 OPRK1 OPRM1 OPTN OR14I1 ORAI3 ORC4 ORC6 OSBP2 OSBPL5 OVGP1 OXCT1 OXCT2 P2RX5 P3H1 P3H3 PACSIN2 PACSIN3 PAG1 PAN2 PANX1 PAPOLG PAQR9 PARG PARVA PAXIP1 PCDH11X PCDH11Y PCDH19 PCDH20 PCDHA1 PCDHA5 PCDHB11 PCDHB13 PCDHGA3 PCDHGA7 PCDHGB2 PCDHGB4 PCMT1 PCOLCE PCP4 PCTP PDE10A PDE6B PDGFC PDHB PDSS1 PDZD2 PDZD8 PEA15 PECR PENK PER3 PGAM4 PHAX PHC2 PHF13 PHF19 PHKA2 PHPT1 PHTF1 PI4K2A PIANP PID1 PIERCE2 PIGU PIGV PIK3CB PIK3CD PIM1 PIR PITPNB PITPNM2 PJA1 PKD2L2 PKIA PKN2 PLA2R1 PLAGL1 PLAUR PLCE1 PLEKHA8 PLEKHH3 PLPBP PLS3 PLXNA1 PMAIP1 PMFBP1 PMS1 PNCK PNMA8A PNMT PNO1 PNPLA3 PODXL2 POLR1D POMT1 POU3F3 POU3F4 PPARD PPDPF PPIL3 PPL PPP1R10 PPP1R35 PPP1R3D PPP2R5C PPP2R5D PPP4R3A PPP4R4 PPWD1 PRAF2 PRDM16 PRDM5 PRH2 PRICKLE2 PRIM1 PRIMPOL PRKAR2A PRKCD PRKCG PRMT7 PRMT9 PRNP PRPF3 PRPF39 PRPH2 PRR14 PRR7 PRSS2 PRSS23 PRSS3 PSD3 PSEN2 PSMB7 PSMC1 PSMD1 PSMG2 PSORS1C1 PSRC1 PTCHD1 PTCHD4 PTDSS1 PTER PTGES PTH1R PTPN2 PTPRF PTRH1 PTRH2 PTTG2 PTX3 PUDP PUF60 PUSL1 PWWP3B PXN PYCR1 PYCR2 PYCR3 RAB11B RAB27B RAB35 RAB37 RAB40AL RAB6B RABEP2 RAD52 RADIL RADX RALGAPA2 RALGAPB RANBP3L RAP2B RAPGEF3 RAPGEF4 RAPH1 RARG RASAL1 RASGRF1 RASL10A RASSF4 RASSF8 RBBP7 RBKS RBM15 RBM41 RBM43 RBM4B RBM6 RBP4 RCC2 RCN1 RCOR3 RDH11 RDH5 REEP5 REEP6 REPS1 RER1 RET RETREG1 REV1 REV3L RFX5 RFX7 RGL2 RGL3 RGMB RHBDD2 RHBDD3 RHCE RILPL2 RING1 RIPOR2 RLBP1 RMC1 RMI1 RMI2 RND3 RNF113A RNF138 RNF139 RNF150 RNF168 RNPC3 RNPEP ROBO2 ROCK1 RPAP2 RPE RPGR RPL26L1 RPS10 RRAGC RSBN1 RSBN1L RSRC1 RSRP1 RSU1 RTL6 RTL8A RTL8C RTN3 RTN4RL2 RUBCN RUFY1 RUNX2 RUSF1 RWDD1 SAA2 SAAL1 SAFB2 SAMD14 SANBR SAP130 SAR1B SARDH SARM1 SATL1 SAV1 SCAF11 SCG3 SCLT1 SCN3B SCNN1D SCRN2 SCX SDC1 SDR16C5 SEC14L1 SEC22C SEC61A2 SEC63 SEL1L3 SELENBP1 SELENOI SEMA4A SEMA4F SEMA6C SENP6 SERGEF SERINC1 SERP1 SERPINB2 SERPINB8 SERPINF1 SESN2 SETBP1 SETD6 SETD7 SF3B1 SF3B3 SFI1 SFRP1 SFTPD SH2B3 SH2D5 SH3BGRL SH3BGRL3 SH3GL3 SH3KBP1 SH3RF1 SHISA5 SHISA9 SHISAL1 SHLD2 SHMT1 SIAH2 SIDT1 SIRT3 SKA2 SKAP2 SLC12A8 SLC17A8 SLC19A2 SLC1A2 SLC22A5 SLC25A15 SLC25A17 SLC25A18 SLC25A19 SLC25A22 SLC25A23 SLC26A11 SLC26A4 SLC2A6 SLC35A2 SLC35A4 SLC35B3 SLC36A1 SLC36A4 SLC38A1 SLC38A3 SLC38A5 SLC38A6 SLC39A10 SLC39A11 SLC39A3 SLC39A4 SLC44A5 SLC45A1 SLC4A9 SLC5A4 SLC67A1 SLC9A5 SLC9A6 SLC9A7 SLCO1C1 SLFN5 SLIT1 SMAD3 SMAD5 SMARCD2 SMC2 SMC5 SMCO4 SMG9 SMIM10L2A SMIM10L2B SMIM29 SNAI2 SNAP29 SNAPC5 SNCA SNCAIP SNRK SNRNP27 SNRNP40 SNW1 SNX10 SNX7 SOCS4 SOD3 SORBS3 SORCS3 SOX5 SPACA9 SPAG4 SPART SPATC1L SPIN1 SPIN3 SPIRE2 SPPL3 SPRED1 SPRY3 SPRYD7 SPTB SPTBN5 SPTSSB SQLE SRA1 SRFBP1 SRP19 SSTR1 SSTR2 ST3GAL6 ST6GALNAC5 ST7L STARD5 STIM1 STK11 STK11IP STK16 STON1 STRAP STS STUM STX7 STX8 STYK1 SUB1 SUMO3 SUPT20H SUPT4H1 SUPT7L SUPV3L1 SUSD1 SVOP SYCP2 SYCP2L SYN2 SYNE1 SYNE4 SYS1 SYT17 SYT2 SYT3 SYTL5 SZT2 TACC3 TADA2B TAF12 TAF1D TAF2 TAF3 TANGO2 TAP1 TAS2R10 TAS2R13 TAS2R14 TAS2R19 TAS2R30 TAS2R31 TAS2R43 TAS2R45 TAS2R5 TAS2R50 TBC1D13 TBC1D24 TBC1D30 TBC1D31 TBC1D4 TBCB TBCD TBCE TBCEL TBCK TBK1 TBX1 TCERG1 TCFL5 TCHP TCN2 TCTN2 TDRD9 TEKT2 TET1 TFAM TFB1M TFPT TGFBR1 TGM1 THG1L THNSL2 THRA THRB THSD4 THTPA TIAM1 TIFA TIMM10 TIMM50 TIMM8B TIPE1 TLCD3B TLCD5 TLE2 TLN2 TM2D1 TM2D3 TMCC1 TMEFF2 TMEM101 TMEM107 TMEM109 TMEM126A TMEM127 TMEM130 TMEM145 TMEM150C TMEM158 TMEM161B TMEM164 TMEM18 TMEM187 TMEM196 TMEM208 TMEM230 TMEM263 TMEM265 TMEM35A TMEM54 TMEM64 TMEM69 TMSB10 TMSB4X TMTC1 TNFAIP6 TNFAIP8 TNFRSF11A TNFRSF1A TNKS TNNT1 TNRC6A TNRC6C TOB1 TOM1L1 TOMM5 TOP3B TOX4 TP53I3 TPCN2 TPI1 TPM3 TPP1 TPP2 TPR TPRG1L TPRKB TPST1 TRAPPC2L TRIM13 TRIM33 TRIM4 TRIM52 TRIP12 TRMO TRMT11 TRMT61B TRMT9B TRPC3 TRPM3 TRPT1 TRPV2 TRRAP TRUB1 TRUB2 TSC1 TSEN34 TSEN54 TSHZ1 TSLIG1 TSPAN9 TSPOAP1 TSTD1 TSTD2 TTBK2 TTC14 TTC21B TTC31 TTC39A TTC39B TTC39C TTI2 TTLL5 TUBA1B TUBB2A TUBB4B TUBB6 TUBB8B TUBD1 TUBE1 TUT1 TUT4 TWIST1 TXLNB TXN TXNRD2 TYRO3 TZMP1 UBA52 UBE2D1 UBE2D2 UBE2G1 UBE2L5 UBE2S UBE2Z UBE3C UBL3 UBL5 UBXN2B UCHL1 UHMK1 ULK4 UMPS UNC13C UNKL UPF3A UPP2 UQCC1 UQCC5 URGCP USF2 USF3 USP13 USP16 USP33 USP45 USP53 USP6NL USP9X UTP23 UXS1 VAV3 VBP1 VIPR2 VKORC1L1 VPS11 VPS26B VPS36 VPS37C VPS52 VPS54 VRK1 VSTM2L VWA5B2 VWC2 VXN WASHC1 WASHC2A WASHC3 WASHC4 WDPCP WDR17 WDR31 WDR48 WDR54 WDR7 WDR70 WDR75 WDR86 WDR91 WIF1 WIZ WNK2 WNT10B WRAP73 WSCD2 XBP1 XKR8 XRN2 XYLT1 XYLT2 YARS1 YBEY YJEFN3 YKT6 YPEL1 YTHDC1 YWHAB YWHAG YWHAH YY2 ZBED5 ZBTB1 ZBTB25 ZBTB34 ZBTB39 ZBTB40 ZBTB44 ZC3H10 ZC3H6 ZCCHC14 ZCCHC3 ZCCHC7 ZCCHC8 ZCCHC9 ZDHHC13 ZDHHC23 ZDHHC4 ZDHHC5 ZFAND1 ZFAND4 ZFP28 ZFP64 ZFYVE19 ZGRF1 ZIC3 ZIM2 ZMAT2 ZMYM5 ZMYND12 ZNF136 ZNF154 ZNF16 ZNF165 ZNF180 ZNF182 ZNF226 ZNF248 ZNF250 ZNF256 ZNF268 ZNF273 ZNF280D ZNF283 ZNF32 ZNF333 ZNF33A ZNF35 ZNF350 ZNF354B ZNF385A ZNF394 ZNF407 ZNF41 ZNF436 ZNF44 ZNF443 ZNF446 ZNF469 ZNF487 ZNF518A ZNF543 ZNF547 ZNF548 ZNF555 ZNF566 ZNF574 ZNF586 ZNF615 ZNF630 ZNF653 ZNF660 ZNF668 ZNF672 ZNF684 ZNF711 ZNF740 ZNF76 ZNF77 ZNF776 ZNF782 ZNF800 ZNF821 ZNF831 ZNFX1 ZNG1A ZNG1E ZSCAN18 ZSCAN23 ZSCAN9 ZSWIM4 ZSWIM9
Column: media-2.xlsx-Table_S3-Gene_Name

Genes (67): AP2B1 ASTN1 ASTN2 ATOH7 ATP6V1C1 ATP9A BTBD9 C12orf76 C4orf33 CA10 CACNG3 CAMK1G CDH8 CDH9 CHL1 CYRIA DACH2 DCLK2 DENND1A DGKB DLG2 DSCAML1 DTNBP1 ENOX1 ERC2 FGF13 FGF14 GNAQ GRIN3A GRM8 HSPA13 HTR1E KCNMB2 KIRREL3 LHX2 LRRTM4 MACIR MCTP1 MEGF9 NCAM2 NEGR1 NKAIN2 PCDH20 PHAX PKIA POU3F3 POU3F4 PRNP PSD3 PTCHD1 PTER ROBO2 SLC1A2 SLC39A10 SORCS3 SPRY3 SSTR1 SSTR2 SYT2 TIAM1 TMEFF2 TRPM3 VWC2 WDR7 WSCD2 YWHAB ZIC3
Column: media-2.xlsx-Table_S4-Gene_Name

Genes (66): ALG10B ATG7 ATP5MJ BAALC BAAT BTN2A2 BTNL2 C2orf80 C6orf52 CABYR CD83 CEP85L CGREF1 CMYA5 CWF19L1 DYDC2 EXTL2 FLT3 FLYWCH2 GON7 HRC IQCB1 IRAK1BP1 LRRC2 LY6G5C LYPLA1 MCUB MEA1 METTL15 MTERF4 NBPF3 OR14I1 OVGP1 PCMT1 PECR PIGV PRSS2 PSRC1 RANBP3L RBKS RBM6 SCRN2 SERGEF SLC25A18 SNCA SRSF1 ST7L TAF12 TAS2R10 TAS2R13 TAS2R14 TAS2R19 TAS2R30 TFAM THTPA TMEM265 TTC31 TUBD1 TXLNB UMPS VPS37C ZDHHC13 ZFAND4 ZNF154 ZNF248 ZSCAN9
Column: media-2.xlsx-Table_S5-Gene_Name

Genes (1450): AAK1 ABCA7 ABCA9 ABCB6 ABCB7 ABCB9 ABCC1 ABCD2 ACAA2 ACACA ACAT2 ACO2 ACTA1 ACTR1A ACTR8 ADAM15 ADAM9 ADAMTS5 ADAMTS8 ADCY1 ADCY2 ADCY7 ADD1 ADM ADRA1B ADRA2A AFAP1L2 AFF1 AGL AGMAT AGTPBP1 AHR AHRR AIP AK5 AKAP5 AKAP8 AKR1E2 AKR7A2 AKT1S1 ALDH4A1 ALDH6A1 ALG2 ALG3 ALG6 ALKBH2 ALKBH5 ALKBH8 AMMECR1 AMN1 ANGPTL2 ANK1 ANK3 ANKFY1 ANKRA2 ANKRD13A ANKRD16 ANKRD29 ANKRD34C ANKS3 ANKZF1 ANO3 AP1M1 AP1S1 AP2B1 AP3M2 ARF1 ARG2 ARHGAP1 ARHGAP33 ARHGDIB ARHGEF10L ARHGEF11 ARID2 ARID4B ARK2N ARL13B ARL15 ARLN ARMC10 ARMCX1 ARMCX2 ARMCX4 ARNT ARNT2 ARPC3 ARPC4 ARRB1 ARTN ASB8 ASNSD1 ASPSCR1 ASS1 ASTE1 ASTN1 ASTN2 ASXL3 ATAD1 ATG7 ATL1 ATP2B4 ATP6V0A2 ATP6V1C1 ATP8A2 ATP9A ATP9B ATXN10 ATXN7 ATXN7L1 ATXN7L2 AVEN AZIN1 B3GALNT2 B3GNT2 B4GALT5 B9D1 BAALC BAAT BACH1 BAIAP2 BAIAP3 BATF3 BCAS4 BCDIN3D BCL10 BCO2 BEAN1 BEGAIN BEND7 BEX2 BFSP1 BHLHE41 BIRC3 BLCAP BLOC1S2 BLTP1 BLTP3B BMP8B BRD2 BRSK2 BSN BTBD9 BTN2A2 BTN3A3 BUD13 BYSL C12orf76 C16orf95 C18orf21 C19orf12 C19orf25 C1QL2 C1QL3 C1R C1S C1orf162 C1orf50 C1orf52 C1orf53 C22orf39 C2CD3 C2orf69 C2orf80 C4orf33 C6orf47 C9orf72 CA10 CA7 CABYR CACNA1H CACNA1I CACNG3 CADM4 CALML6 CAMK1G CAMK2N2 CAMKV CAND2 CAPN7 CASP3 CASP8AP2 CBR1 CBR3 CCBE1 CCDC134 CCDC136 CCDC28B CCDC3 CCDC6 CCDC66 CCDC78 CCKBR CCL27 CCL28 CCNE1 CCNH CCNL1 CCNL2 CCNYL1 CCT5 CCT6B CD274 CD52 CD53 CD81 CD83 CDADC1 CDC27 CDC42SE2 CDH8 CDH9 CDIN1 CDK13 CDK8 CDKN2D CDS1 CEACAM19 CELF3 CELF5 CELF6 CEND1 CENPF CEP135 CEP15 CEP44 CEP95 CERK CFH CGN CGREF1 CHCHD6 CHD9 CHFR CHID1 CHL1 CHMP4B CHPF2 CHRDL1 CHRNA4 CHRNB1 CHST1 CHST15 CIZ1 CLCN2 CLDN10 CLEC2B CLEC4G CLK3 CLMP CLOCK CLXN CMAS CMYA5 CNPY2 CNTLN CNTRL CNTROB COA8 COG1 COG5 COIL COL16A1 COL5A3 COPS4 CORO7 CPNE5 CRABP1 CREG2 CREM CRIM1 CRIP2 CRISPLD1 CRPPA CRTC3 CSDC2 CSGALNACT1 CSPG4 CSTF2 CTC1 CTDP1 CTNND2 CTPS2 CUX1 CWF19L1 CWF19L2 CXCL14 CYB561 CYB561D1 CYB5D2 CYB5R4 CYP2U1 CYP4X1 CYRIA CYTH3 DACH2 DAD1 DAXX DCAF16 DCAF4 DCBLD2 DCLK2 DCLRE1C DCTN4 DDAH1 DDB1 DDRGK1 DDX39A DDX5 DDX54 DEGS2 DENND1A DENND1B DENND4C DENND5B DGCR8 DGKB DGKD DHCR24 DHRS7B DHX15 DHX29 DHX57 DHX9 DIAPH2 DIP2A DIPK2B DIS3L2 DKK3 DLG2 DNAH5 DNAJC19 DNAJC28 DNAJC4 DNASE1L2 DOC2A DOK6 DOLPP1 DOT1L DPF1 DPM3 DPYSL2 DRAM1 DSCAM DSCAML1 DSCC1 DTNBP1 DTWD2 DTX3 DUSP1 DUSP11 DUSP3 DVL1 DYDC2 DYNC2H1 DYNLL1 DYRK4 DZIP3 ECPAS EDARADD EDEM3 EDN3 EDNRA EEIG1 EEIG2 EEPD1 EFNB2 EGR3 EHMT1 EIF2A EIF2S3 ELAC2 ELL ELMO2 ELMOD2 ELMOD3 EMB ENC1 ENDOU ENTPD6 EPB41 EPB41L4B EPHA10 EPS8L2 ERC2 ERMP1 ERP44 ESCO1 ESRRG ETS1 EWSR1 EXOC6 EXTL2 EYA2 F12 FADS1 FADS2 FADS3 FAM110A FAM110C FAM120AOS FAM120C FAM135A FAM13B FAM162A FAM171B FAM193B FAM43A FANCC FAR2 FAS FASTK FASTKD1 FASTKD3 FBXL16 FBXL18 FBXL4 FBXL6 FBXO2 FBXO21 FDPS FGF13 FGF14 FILIP1L FKBP1A FKBP1B FKBP7 FLRT1 FLT1 FLT3 FLYWCH2 FN3KRP FNDC5 FOXN3 FOXRED2 FPGT FRA10AC1 FREM3 FSTL1 FTH1 FXYD6 FZD6 FZR1 GABBR1 GABRA5 GABRB1 GABRB3 GADD45B GALNT12 GALNTL5 GANAB GAP43 GAR1 GARIN5A GAS2 GCNT1 GDA GDE1 GFM1 GIMAP4 GIT2 GLA GLG1 GLI4 GLOD4 GLP2R GLRA3 GLT8D2 GMFB GNG2 GNPAT GNPTAB GORASP2 GPC4 GPHN GPLD1 GPM6B GPNMB GPR146 GPR68 GPT2 GPX7 GRIA1 GRIN3A GRK6 GRM4 GRM8 GSS GSTM5 GSTO2 GTF3C3 GTPBP4 GULP1 H1-10 H1-4 H4C16 HAPSTR1 HAT1 HDAC8 HDLBP HEATR4 HECTD1 HELLS HELQ HEPH HEXD HINT1 HIVEP3 HLTF HM13 HMBS HMGCR HNRNPA0 HNRNPD HOMER3 HOPX HPCAL4 HPS5 HRC HS2ST1 HS3ST1 HSBP1L1 HSD11B1L HSD11B2 HSF4 HSP90B1 HSPA13 HSPA14 HSPA9 HSPB2 HSPBAP1 HTR1A HTR1E HTR4 HYI HYLS1 ICA1 ICAM5 ICMT IER2 IFNAR1 IFRD2 IFT25 IGF1R IGFBP5 IKBIP IKBKB IL6R INO80E INPP5B INSIG2 INTS8 INTS9 IP6K2 IQCB1 IQSEC3 IRAK1BP1 IREB2 IRF2BP1 IRF2BP2 ISLR2 ITFG2 ITPRID2 JAKMIP1 JARID2 JDP2 JMJD6 KAT6B KAT8 KCNAB3 KCNC4 KCNG3 KCNK2 KCNMB2 KCNMB4 KCNQ2 KCNT1 KCNV1 KCTD3 KDM4C KDM5C KIAA0930 KIAA1191 KIF21B KIF27 KIF3C KIN KIRREL2 KIRREL3 KLC4 KLF10 KLF15 KLF2 KLF8 KLHL12 KLHL15 KLHL2 KLHL20 KLHL35 KLK10 KLK5 KPNA5 KREMEN1 KRI1 KRIT1 KSR2 KTN1 LAG3 LAMA3 LAMA5 LAMC1 LANCL2 LARP4 LARS2 LATS1 LCA5 LCLAT1 LDHD LEAP2 LEMD3 LENG1 LEO1 LEPROTL1 LGI2 LGI4 LHX2 LIN52 LIN7A LIN7B LIN9 LINGO1 LIPA LMO1 LNX2 LONRF2 LPAR5 LPCAT4 LRBA LRRC17 LRRC2 LRRC42 LRRC49 LRRC57 LRRTM4 LSM3 LTO1 LTV1 LY6G5B LY6G5C LY6H LYPLA1 LYRM2 MACIR MACROD1 MAD2L1 MAGED1 MAP1LC3B MAP2K3 MAP2K6 MAP3K3 MAP3K6 MAP3K9 MAP4 MAP7D1 MAPK1 MAPK3 MASP2 MASTL MAX MBD5 MBOAT7 MBTD1 MCM2 MCPH1 MCTP1 MCU ME3 MEA1 MECR MED10 MED11 MED13 MED20 MED28 MEGF6 MEGF9 MESP1 MEST METAP2 METTL1 METTL17 METTL25B METTL3 METTL4 MGST2 MIB2 MICB MICOS10 MIX23 MKNK2 MLLT11 MLPH MMAB MMD MMP15 MMS19 MNS1 MOGAT1 MON2 MORN4 MOSPD2 MOXD1 MPHOSPH10 MPHOSPH9 MPI MPV17L2 MPZL3 MRAS MRGPRF MRPL16 MRPL28 MRPL30 MRPL37 MRPS16 MRPS18C MRPS26 MRS2 MRTFB MSRB3 MT3 MTA2 MTA3 MTCH1 MTFP1 MTG1 MTHFD1 MTNAP1 MX1 MXD4 MYADM MYB MYBPC1 MYH7 MYLK2 MYNN MYRIP MZF1 N4BP1 N4BP2 N4BP2L2 NAAA NAALAD2 NAPA NARS1 NAT9 NCAM2 NCKAP1 NCOA3 NDRG3 NDUFC1 NDUFC2 NECAB2 NEGR1 NETO1 NETO2 NEUROD6 NEXN NFATC3 NFKBIA NFKBIZ NFX1 NFYC NGLY1 NHLRC1 NHLRC2 NIPBL NIPSNAP1 NIPSNAP3A NISCH NIT2 NKAIN2 NKD2 NKX3-1 NKX6-3 NLRX1 NOL9 NONO NOP16 NOP58 NOVA2 NPDC1 NPPA NPPC NPR2 NPTX2 NPTXR NPY1R NR1D1 NRAS NRCAM NRG4 NSMAF NT5DC3 NTNG1 NTNG2 NUB1 NUBPL NUDT11 NUDT14 NUDT18 NUP160 NUP188 NUP205 NVL NXPH3 OAF OAZ1 OAZ2 OAZ3 OCA2 ODAD3 ODF2 ODF2L OGFOD2 OGG1 OPRK1 OPRM1 OPTN ORC4 ORC6 OSBP2 OSBPL5 OVGP1 OXCT1 P2RX5 PACSIN2 PACSIN3 PAG1 PAN2 PANX1 PAPOLG PAQR9 PARVA PAXIP1 PCDH19 PCDH20 PCDHA1 PCDHA5 PCDHB11 PCDHB13 PCDHGA3 PCDHGA7 PCDHGB2 PCDHGB4 PCMT1 PCOLCE PCP4 PCTP PDE10A PDE6B PDGFC PDHB PDZD2 PDZD8 PEA15 PECR PENK PER3 PHAX PHC2 PHF13 PHF19 PHKA2 PHPT1 PHTF1 PI4K2A PID1 PIGU PIGV PIK3CB PIK3CD PIM1 PIR PITPNB PITPNM2 PJA1 PKD2L2 PKIA PKN2 PLA2R1 PLAGL1 PLAUR PLCE1 PLEKHA8 PLEKHH3 PLS3 PLXNA1 PMFBP1 PMS1 PNCK PNMT PNPLA3 PODXL2 POLR1D POMT1 POU3F4 PPARD PPDPF PPIL3 PPL PPP1R10 PPP1R35 PPP2R5C PPP2R5D PPP4R4 PPWD1 PRAF2 PRDM16 PRDM5 PRICKLE2 PRIM1 PRKAR2A PRKCD PRKCG PRMT7 PRNP PRPF3 PRPF39 PRPH2 PRR14 PRR7 PRSS23 PSD3 PSEN2 PSMB7 PSMC1 PSMD1 PSRC1 PTCHD1 PTDSS1 PTER PTGES PTH1R PTPN2 PTPRF PTRH1 PTRH2 PTX3 PUF60 PWWP3B PXN PYCR1 RAB11B RAB27B RAB35 RAB37 RAB6B RABEP2 RAD52 RADIL RADX RALGAPA2 RALGAPB RANBP3L RAPGEF3 RAPGEF4 RAPH1 RARG RASAL1 RASGRF1 RASL10A RASSF4 RASSF8 RBBP7 RBKS RBM15 RBM41 RBM43 RBM4B RBM6 RBP4 RCOR3 RDH11 RDH5 REEP5 REPS1 RER1 RET REV1 REV3L RFX5 RFX7 RGL2 RGL3 RGMB RHBDD2 RHBDD3 RILPL2 RING1 RLBP1 RMI1 RMI2 RND3 RNF113A RNF139 RNF150 RNF168 RNPC3 RNPEP ROBO2 ROCK1 RPAP2 RPGR RPS10 RRAGC RSBN1 RSBN1L RSRC1 RSU1 RTN3 RUFY1 RUNX2 RUSF1 RWDD1 SAAL1 SAFB2 SAMD14 SANBR SAP130 SAR1B SARDH SARM1 SATL1 SAV1 SCAF11 SCG3 SCLT1 SCN3B SCNN1D SCRN2 SDC1 SDR16C5 SEC14L1 SEC22C SEC61A2 SEC63 SEL1L3 SELENBP1 SEMA4A SEMA4F SEMA6C SENP6 SERGEF SERINC1 SERP1 SERPINB8 SERPINF1 SESN2 SETBP1 SETD6 SETD7 SF3B1 SF3B3 SFI1 SFRP1 SFTPD SH2B3 SH2D5 SH3BGRL SH3BGRL3 SH3GL3 SH3KBP1 SH3RF1 SHISA5 SHISA9 SHMT1 SIAH2 SIDT1 SIRT3 SKA2 SKAP2 SLC12A8 SLC17A8 SLC19A2 SLC1A2 SLC22A5 SLC25A17 SLC25A18 SLC25A22 SLC25A23 SLC26A11 SLC26A4 SLC2A6 SLC35A2 SLC35A4 SLC35B3 SLC36A1 SLC36A4 SLC38A1 SLC38A3 SLC38A5 SLC38A6 SLC39A10 SLC39A11 SLC39A3 SLC39A4 SLC44A5 SLC45A1 SLC67A1 SLC9A5 SLC9A6 SLC9A7 SLCO1C1 SLFN5 SLIT1 SMAD3 SMAD5 SMARCD2 SMC2 SMC5 SMG9 SNAI2 SNAP29 SNAPC5 SNCA SNCAIP SNRK SNRNP27 SNRNP40 SNW1 SNX10 SNX7 SOCS4 SORBS3 SORCS3 SOX5 SPAG4 SPIN1 SPIN3 SPIRE2 SPPL3 SPRED1 SPRYD7 SPTB SPTSSB SQLE SRA1 SRFBP1 SRP19 SSTR1 SSTR2 ST3GAL6 ST6GALNAC5 ST7L STARD5 STIM1 STK11 STK11IP STK16 STON1 STRAP STS STX7 STX8 STYK1 SUMO3 SUPT7L SUPV3L1 SUSD1 SVOP SYCP2 SYN2 SYNE1 SYS1 SYT17 SYT2 SYT3 SYTL5 SZT2 TACC3 TADA2B TAF12 TAF1D TAF2 TAF3 TAP1 TAS2R14 TAS2R5 TBC1D13 TBC1D24 TBC1D30 TBC1D4 TBCB TBCD TBCE TBCEL TBCK TBK1 TCERG1 TCFL5 TCHP TCN2 TDRD9 TEKT2 TET1 TFAM TFB1M TFPT TGFBR1 TGM1 THG1L THNSL2 THRA THRB THSD4 THTPA TIAM1 TIFA TIMM8B TIPE1 TLCD3B TLCD5 TLE2 TLN2 TM2D1 TM2D3 TMCC1 TMEFF2 TMEM101 TMEM107 TMEM109 TMEM126A TMEM127 TMEM130 TMEM145 TMEM150C TMEM161B TMEM164 TMEM18 TMEM187 TMEM196 TMEM208 TMEM64 TMEM69 TMTC1 TNFAIP6 TNFRSF11A TNFRSF1A TNRC6A TNRC6C TOB1 TOM1L1 TOMM5 TOP3B TOX4 TP53I3 TPCN2 TPI1 TPM3 TPP1 TPP2 TPR TPRG1L TPRKB TPST1 TRIM13 TRIM33 TRIM4 TRIM52 TRIP12 TRMT11 TRMT61B TRPC3 TRPM3 TRPT1 TRRAP TRUB1 TRUB2 TSC1 TSEN34 TSEN54 TSHZ1 TSLIG1 TSPAN9 TSTD1 TSTD2 TTBK2 TTC14 TTC21B TTC31 TTC39A TTC39B TTC39C TTI2 TTLL5 TUBB4B TUBB6 TUBD1 TUBE1 TUT1 TUT4 TWIST1 TXLNB TXN TXNRD2 TYRO3 UBE2D1 UBE2D2 UBE2G1 UBE2Z UBE3C UBL3 UBXN2B UCHL1 UHMK1 ULK4 UMPS UNC13C UNKL UPP2 URGCP USF2 USP13 USP16 USP33 USP45 USP53 USP6NL USP9X UTP23 UXS1 VAV3 VBP1 VIPR2 VPS11 VPS26B VPS36 VPS37C VPS52 VPS54 VRK1 VSTM2L VWA5B2 VWC2 VXN WDPCP WDR17 WDR31 WDR48 WDR54 WDR7 WDR70 WDR75 WDR86 WDR91 WIF1 WIZ WNK2 WNT10B WRAP73 WSCD2 XBP1 XRN2 XYLT1 XYLT2 YARS1 YBEY YKT6 YPEL1 YTHDC1 YWHAB YWHAG YWHAH ZBED5 ZBTB1 ZBTB25 ZBTB34 ZBTB39 ZBTB40 ZBTB44 ZC3H10 ZC3H6 ZCCHC14 ZCCHC7 ZCCHC8 ZCCHC9 ZDHHC13 ZDHHC23 ZDHHC4 ZFAND1 ZFP28 ZFP64 ZFYVE19 ZIC3 ZIM2 ZMAT2 ZMYM5 ZMYND12 ZNF136 ZNF154 ZNF16 ZNF165 ZNF180 ZNF182 ZNF226 ZNF248 ZNF250 ZNF256 ZNF268 ZNF273 ZNF280D ZNF283 ZNF32 ZNF333 ZNF35 ZNF350 ZNF354B ZNF385A ZNF394 ZNF407 ZNF41 ZNF436 ZNF44 ZNF446 ZNF518A ZNF543 ZNF547 ZNF548 ZNF555 ZNF566 ZNF574 ZNF586 ZNF615 ZNF630 ZNF653 ZNF660 ZNF668 ZNF684 ZNF711 ZNF740 ZNF76 ZNF77 ZNF776 ZNF782 ZNF800 ZNF821 ZNF831 ZNFX1 ZSCAN18 ZSCAN23 ZSWIM4
Column: media-2.xlsx-Table_S6-Gene_Name

Paper: PMC11185649
